Paper: PMC13647890
Source: Rummagene, which extracts columns of genes from supplementary tables. Genes are given as human symbols even where the study used another organism, and not in the table's order.

Column: v1.xml-Table_3-Gene
Genes (5): WDR33, RAB3IL1, SYNJ2, NOXA1, ABHD8
